Gene lists read by software from the paper's tables and supplementary files (Rummagene). Names were converted to human gene symbols, whatever the organism studied; row order is not kept.

Genes (9): HLA-B, DCDC1, HLA-C, BOC, MIGA2, ADGRL2, TUT7, HLA-E, CCDC88C
Column: 41467_2025_68112_MOESM1_ESM.pdf-3-Gene_annotation

Paper: PMC12877024
